Paper: PMC8461931
Source: Rummagene, which extracts columns of genes from supplementary tables. Genes are given as human symbols even where the study used another organism, and not in the table's order.

Column: 12891_2021_Article_4712.nxml--Gene
Caption: After extracting total RNA from **2**  Correlation between gene in Fig. 1A mRNA expression and LF thicknessPDE1APDE1CPDE3APDE4APDE4BPDE4DPDE5APDE7APDE7BPDE8APDE10ATGF-β1Col ICol III
Genes (18): PDE10A, PDE11A, PDE1A, PDE1B, PDE1C, PDE2A, PDE3A, PDE3B, PDE4A, PDE4B, PDE4C, PDE4D, PDE5A, PDE7A, PDE7B, PDE8A, PDE8B, PDE9A

Column: 12891_2021_Article_4712.nxml--Gene_name
Caption: After extracting total RNA from **2**  Correlation between gene in Fig. 1A mRNA expression and LF thicknessPDE1APDE1CPDE3APDE4APDE4BPDE4DPDE5APDE7APDE7BPDE8APDE10ATGF-β1Col ICol III
Genes (11): PDE10A, PDE1A, PDE1C, PDE3A, PDE4A, PDE4B, PDE4D, PDE5A, PDE7A, PDE7B, PDE8A
